Source: Rummagene, which extracts columns of genes from supplementary tables. Genes are given as human symbols even where the study used another organism, and not in the table's order.

Genes (13): DDX5 DSC1 DSP HNRNPA3 HNRNPDL HNRNPF ILF2 JUP PTBP1 SFPQ SRRT TAF15 ZYX
Column: biology-14-01414.nxml-Table_1-Gene_Names

Paper: PMC12561918
